Paper: PMC11475418
Source: Rummagene, which extracts columns of genes from supplementary tables. Genes are given as human symbols even where the study used another organism, and not in the table's order.

Column: MINF-43-e202300287-s001.pdf-20-SLC_name
Genes (19): SLC10A1, SLC10A2, SLC17A5, SLC22A1, SLC22A2, SLC22A5, SLC22A6, SLC22A7, SLC25A5, SLC25A6, SLC29A1, SLC2A1, SLC2A4, SLC34A2, SLC40A1, SLC47A1, SLC47A2, SLC5A1, SLC5A2

Column: MINF-43-e202300287-s001.pdf-22-SLC5A7; MINF-43-e202300287-s001.pdf-22-SLC5A7_1
Genes (10): NPC1, SLC6A2, SLC6A3, SLC6A4, SLC9A3, SLCO1A2, SLCO1B1, SLCO1B3, SLCO1C1, SLCO2B1
